Paper: PMC5359039
Gene lists read by software from the paper's tables and supplementary files (Rummagene). Names were converted to human gene symbols, whatever the organism studied; row order is not kept.

Column: v1.xml-Table_2-Rabbit; v1.xml-Table_3-Rabbit
Genes (7): ATP5PF, CD1A, CD4, F2, F3, F5, SLC25A5
